Paper: PMC10731758
Gene lists read by software from the paper's tables and supplementary files (Rummagene). Names were converted to human gene symbols, whatever the organism studied; row order is not kept.

Column: 12885_2023_11727_MOESM12_ESM.xlsx-lambda_min-variable; 12885_2023_11727_MOESM12_ESM.xlsx-lambda_1se-variable; 12885_2023_11727_MOESM10_ESM.xlsx-整理-Characteristics; 12885_2023_11727_MOESM10_ESM.xlsx-原始-Characteristics
Caption: Additional file 12
Genes (19): LIPT2, GLS, NLRP3, DLD, LIAS, SLC31A1, PDHA1, DLAT, ATP7A, ATP7B, NFE2L2, GCSH, PDHB, DBT, DLST, MTF1, FDX1, LIPT1, CDKN2A

Column: 12885_2023_11727_MOESM7_ESM.xlsx-Sheet_1-x; 12885_2023_11727_MOESM9_ESM.xlsx-Sheet1-Characteristics
Caption: Additional file 7
Genes (10): PDHA1, NFE2L2, ATP7A, SLC31A1, LIPT1, GLS, ATP7B, CDKN2A, FDX1, DLST

Column: 12885_2023_11727_MOESM6_ESM.xlsx-Sheet1-NAME
Caption: Additional file 6
Genes (18): PDHA1, PDHB, ATP7A, MTF1, LIAS, DBT, ATP7B, NLRP3, DLD, FDX1, NFE2L2, DLAT, CDKN2A, DLST, SLC31A1, GCSH, GLS, LIPT1

Column: 12885_2023_11727_MOESM8_ESM.xlsx-Sheet1-Characteristics
Caption: Additional file 8
Genes (15): PDHA1, NFE2L2, CDKN2A, SLC31A1, NLRP3, LIPT1, ATP7B, DBT, DLD, DLAT, ATP7A, DLST, LIPT2, GCSH, FDX1
